Paper: PMC4001789
Source: Rummagene, which extracts columns of genes from supplementary tables. Genes are given as human symbols even where the study used another organism, and not in the table's order.

Column: v1.xml-Table-Gene
Genes (7): PLEKHH1, HAS1, PRB1, TSGA13, TREM2, IFNL2, YLPM1
